Paper: PMC12744852
Source: Rummagene, which extracts columns of genes from supplementary tables. Genes are given as human symbols even where the study used another organism, and not in the table's order.

Column: mmc1.pdf-0-EPCAM; mmc3.pdf-6-EPCAM
Genes (22): VIM, MKI67, FABP2, SMOC2, PLA2G2A, CLCA1, LYZ, RBP2, TUBB2B, CRABP1, LGR5, NCAM1, APOA4, ANPEP, SI, ALDOB, MUC2, CDH1, ZG16, CHGA, ACTA2, NEUROD1

Column: mmc1.pdf-1-Antigen; mmc3.pdf-7-Antigen
Genes (7): LYZ, MUC2, RBP2, MKI67, CDX2, CHGA, TJP1
